Paper: PMC2031903
Source: Rummagene, which extracts columns of genes from supplementary tables. Genes are given as human symbols even where the study used another organism, and not in the table's order.

Column: 1471-213X-7-95.nxml--Symbol
Caption: as described in Nattrass et al. [40], using the primer sequences listed in Table **6**  Oligonucleotides used in quantitative reverse transcription PCR (qRT-PCR)GDF8FABP4FABP5FSTL1IGFBP5MATR318SrRNARPLP0
Genes (7): FSTL1 MSTN FABP5 MATR3 RPLP0 FABP4 IGFBP5
